Source: Rummagene, which extracts columns of genes from supplementary tables. Genes are given as human symbols even where the study used another organism, and not in the table's order.

Genes (11): CAMKMT EEF1AKMT3 EEF2KMT ETFBKMT FAM86B2 METTL18 METTL21A METTL21C METTL22 METTL23 VCPKMT
Column: pgen.1003210.s008.xls-Sheet1-Bait
Caption: by AP-MS (main interactors are marked in Figure 2, additional targets are listed in **Table S1**)  Detailed mass spectrometry data and FDR scores for a selection of protein interactions identified in the purification of human TAP-tagged putative methyltransferases.(XLS)  Click here for additional data file

Genes (131): ALDOA ANXA6 ASPSCR1 BAG2 BAG6 CALM2 CAMKMT CARM1 CASP14 CCAR2 CCDC88A CCT2 CCT3 CCT4 CCT5 CCT6A CCT6B CCT7 CCT8 CSTA CTSB DNAJA1 DNAJA2 DNAJB11 DYNC1H1 EEF1AKMT3 EEF2 EEF2KMT EIF3I EIF3K ETFBKMT EXOSC1 EXOSC2 EXOSC8 FAM86B2 FOXK1 GANAB GRWD1 GTF3C4 H1-10 HEXB HSP90AA1 HSP90AB1 HSP90B1 HSPA1L HSPA2 HSPA4 HSPA4L HSPA5 HSPA8 HSPA9 HSPBP1 HSPD1 HSPH1 HUWE1 IARS1 IGBP1 IPO7 KDM1A KIN LAGE3 LAMP2 LDHA LDHB LRPPRC MAD1L1 MAT2A MDH2 METTL1 METTL18 METTL21A METTL21C METTL22 METTL23 MRPL49 NCALD NPEPPS NTPCR PDCD5 PDIA6 PFDN1 PFDN2 PFDN4 PFDN5 PFDN6 POLR2H PPIH PPP6C PRPF4 RARS1 RNF126 RO60 RPL3 RUVBL1 RUVBL2 S100A7 S100A9 SAR1A SELENOF SERPINH1 SF1 SMC1A SMC3 SNRPA1 SNRPD2 SNRPF SRP14 SRP68 SRP72 SRP9 STIP1 TCP1 TIPRL TUBB2A TUBB2B TUBB3 TUBB4A TUBB6 TUBB8 TUBGCP2 UBA1 UBAP2L UBB UBC UBL4A UBXN6 UGGT1 UGGT2 VBP1 VCP VCPKMT
Column: pgen.1003210.s008.xls-Sheet1-Prey

Paper: PMC3547847
